Source: Rummagene, which extracts columns of genes from supplementary tables. Genes are given as human symbols even where the study used another organism, and not in the table's order.

Genes (26): ACKR2, ARHGEF15, ATP5PF, BAG6, C2, C3, C4A, C5, C6, C6orf47, C7, CD80, CLIC1, DIO2, DIO3, F2, F3, F5, F7, F8, GPANK1, MAB21L3, MSH5, NDUFA2, PLEKHM1, UBA7
Column: 12862_2017_904_MOESM10_ESM.xlsx-sheet_A-Well

Paper: PMC5336659
